Paper: PMC9178079
Source: Rummagene, which extracts columns of genes from supplementary tables. Genes are given as human symbols even where the study used another organism, and not in the table's order.

Column: fimmu-13-873560.nxml--Target
Caption: and CD127-PE or 2 CD4-BV510, CD25-APC, and CD226-PE-Cy7 (clone and manufacturer information provided in **Table 1**)  Antibodies used for flow cytometryCD4CD8CD25CD39CD40LCD45RACD73CD127CD197 (CCR7)CD226CLTA-4FOXP3GITRHeliosIL-10IL-17AIFN-γPD-1TGF-β1TNF
Genes (12): TNFRSF18, CD226, ENTPD1, CD40LG, IL17A, CD4, CD8A, FOXP3, NT5E, IL7R, TNF, IL10
